Paper: PMC12560784
Gene lists read by software from the paper's tables and supplementary files (Rummagene). Names were converted to human gene symbols, whatever the organism studied; row order is not kept.

Column: bbaf564.nxml-Table_2-Protein; supplementary_table_bbaf564.xlsx-TableS8-Unnamed_1; supplementary_table_bbaf564.xlsx-TableS9-Table_S9_Validation_of_15_proteins_identified_by_SMR-proteomics_based_on_external_cohort; supplementary_table_bbaf564.xlsx-TableS10-Table_S10_Two-sample_MR_analysis_of_15_proteins_in_CM_risk_factors; supplementary_table_bbaf564.xlsx-TableS18-Table_S18_In-silico_trials_on_27_GWAS-associated_CM_loci_and_15_SMR-Proteomics_identified_CM_genes
Genes (15): ALDH3A1, ANXA2, ASIP, CCL11, CCL25, CD72, DCXR, EPHB1, FUT3, IL10RB, IL9, ITIH1, LYZ, NUDT5, SYT11

Column: supplementary_table_bbaf564.xlsx-TableS6-Table_S6_MAGMA_Gene-level_association_analyses_P_0_05_19744; supplementary_table_bbaf564.xlsx-TableS6-Unnamed_9
Genes (28): ANKRD11, CDK10, CDKN2A, CHMP1A, CLPTM1L, CPNE7, DBNDD1, DEF8, DPEP1, DRC4, FANCA, GGT7, MAP1LC3A, NCOA6, NOX4, PIGU, RALY, SLC45A2, SPATA2L, SPATA33, SPG7, SPIRE2, TERT, TP53INP2, TUBB3, TYR, VPS9D1, ZNF276

Column: supplementary_table_bbaf564.xlsx-TableS12-Table_S12_Kruskal-Wallis_test_of_expression_of_causal_encoding_genes_between_normal_skin_nevus_primary_melanoma_and_metastastic_melanoma
Genes (13): ALDH3A1, ANXA2, ASIP, CCL11, CCL25, CD72, DCXR, EPHB1, FUT3, IL10RB, ITIH1, LYZ, SYT11

Column: supplementary_table_bbaf564.xlsx-TableS14-Table_S14_Drug_or_chemical_compound_for_SMR-proteomics_identified_genes
Genes (14): ALDH3A1, ANXA2, CCL11, CCL25, CD72, DCXR, EPHB1, FUT3, IL10RB, IL9, ITIH1, LYZ, NUDT5, SYT11

Column: supplementary_table_bbaf564.xlsx-TableS17-Table_S17_Results_of_animal_knockout_models
Genes (28): ALDH3A1, ANKRD11, ASIP, ATP8B4, CCL11, CCL25, CD72, CDK10, CHMP1A, COL13A1, DCXR, EPB41L1, EPHB1, EXOC6, EXPH5, FANCA, FUT3, IL10RB, IL9, ITCH, LIPA, LYZ, MTAP, NUDT5, PRPF31, TERT, WDPCP, ZNF341
